Paper: PMC12274429
Gene lists read by software from the paper's tables and supplementary files (Rummagene). Names were converted to human gene symbols, whatever the organism studied; row order is not kept.

Column: 41540_2025_Article_561.nxml-Table_1-Gene_symbol
Genes (20): MT-CO1 RPL23A RPL5 RPS24 RPL24 CCNB1 MT-CO2 RPL21 RPS11 RPL19 RPL30 CDC20 MT-CYB MT-ND1 FAU RPL23 PLK1 MT-CO3 CYC1 CDK1

Column: 41540_2025_Article_561.nxml-Table_3-Species
Genes (6): PMAIP1 DDIT3 ATM PDCD5 HMOX1 BRCA1

Column: 41540_2025_561_MOESM2_ESM.xlsx-DEG_AgNPs_6h-Symbol_6_h
Genes (1862): EIF5B BET1L ASNS SRCAP ALDH3A1 SLC75A1 ZDHHC8 BAHCC1 ENDOV CRB3 TMEM63B ETS1 AGFG2 MED29 AOPEP DAB2IP NUCKS1 SYVN1 SSBP4 SEC24C ATP6V0C ATP5MC2 ATP5PD DNAJC25 ATP6V0E2 CDC42BPA ATG9A PBX1 ZFP41 FBRS EIF5A2 NUP107 NELFB ADAM9 NDRG2 CCDC97 IPO4 TCF3 RAB11FIP3 ZNF142 ZNF185 DBP RBMS1 NLGN2 MKNK2 AGPAT2 CCDC47 ANKRD28 TSPAN17 FLNA ADGRG6 ZNF706 NPY4R2 SLC16A3 NEB SLC16A5 ENSA C8orf82 NDUFA12 OPLAH TTC1 RAI1 GTSE1 XRCC3 SARAF BTBD2 SPAG7 ACP1 ERAL1 PPP1R3C PKN3 H3-3B SREBF2 ISCA1 ECHDC1 NPDC1 CCM2 PYCR1 TFAP2A ADSS2 COQ8B ANGEL2 FZD5 SAC3D1 CDC5L FNIP1 LAMA5 SCAMP3 RPL39 SLC25A1 FZR1 BSG SMARCD1 HTATSF1 GPX1 ZCRB1 RPS6KA4 PDE1C IGFBP2 SLC19A1 CYCS TP53I13 RPL30 LTV1 URB1 ERBB3 AMPD2 BCCIP OAS3 MBD2 FBXO17 MRPS12 ASF1B KYNU APH1A ZNF740 RFNG HMOX1 GRINA ZNF146 RPLP2 ZNG1E HNRNPDL IDI1 TMEM214 ERBIN AXL UBA5 RHOT2 PPDPF TMEM14C MLF2 REPIN1 NUDT22 TYK2 MAVS GSK3A CCAR2 RECQL HINT2 HSP90AB1 MRPL38 ESF1 DPP7 EAPP MMP24 UTP14A SEPTIN7 YWHAG RPL35 CAPN1 CAPN2 PELP1 PTDSS2 PRPF8 PWWP2B HCFC2 GPR108 MLXIP BCL9L CSRP1 TPCN1 SRSF4 DMPK MAP3K8 TICRR CNP RPS2 BOLA3 SLIRP TCIM ID1 CTNNAL1 DPP3 CCT6A SETD3 PAPSS1 LGALS3BP DPY30 PGP UPF3B PFAS VPS26B TAF1A CTPS1 ATXN2L ATP6V1D SLC38A2 DUSP6 TAF6 ADH5 SEPTIN9 EMC2 B4GALNT1 ABHD15 ZNF628 ACLY IK TEPSIN DDX3X MAP3K11 VGF SREBF1 NUCB2 SLC2A4RG LRRFIP1 COX17 EDN2 KIFBP COMTD1 GTPBP4 RPS6 SARNP GALK1 POLR2A AP1M1 FAAP100 KIF16B DLK2 RECQL4 BECN1 IVNS1ABP SAT1 TONSL LSM5 BOP1 TBK1 CYB5R3 UTP6 DNMBP ANXA5 CHCHD10 QPCTL GATD1 SZRD1 MEAK7 GTF3C1 DKK1 DNAAF5 NUP210 TRAF4 NUDC REXO1 PPIF DNTTIP2 VAC14 HSPBP1 NSUN2 SLC7A7 PDIA6 RIPOR1 PDHA1 LLGL1 TOMM40 SEC11A BRWD1 SUSD2 ZNF721 CDCA8 ESRRA POLDIP2 ZNF335 RPS6KA1 GTF3C6 ALDH1B1 PDE3A ZNHIT3 ELOC DNAJC7 NCDN CDC42EP4 DDOST YARS1 RNPEPL1 TSPO RPL21 ABCA2 LYPLA2 EDC4 IGF2BP1 INAVA TFAM PITPNB RPS12 STX7 ADCY9 RHBDD3 SEPTIN10 PLPP2 KTN1 RPL22 LRP5 CBX6 TARS1 CALM2 PODXL NT5E RPL11 SNRPB2 ARHGEF40 SACK1H SRC IRS2 RPL34 PKP3 A4GALT RUSC1 KLC1 ZNF574 GRAMD1A BOK EPS8L3 BPGM LY6E MIER2 AADAC MAGOH NACA SCAMP1 MLST8 SH3RF2 SNX25 RHOG APBB1 ARID4B ANKMY2 TMX1 RCE1 THEM6 NLRX1 MYO1B CXCL5 PIGQ GFM2 SUN2 B4GALT7 OPTN NAA60 KIAA2013 SLC39A3 CLTB GALT PRRC2A BMS1 CHD2 RPAP3 PDXP SLC12A9 RBM18 SLK BNIP3L SLTM TOP1 ZBTB2 TMA7 PAK1IP1 PDCL3 JMJD4 PHF5A NOL8 SLC4A7 DEXI PITX1 KMT5B PRR5 TMEM201 TMEM94 LAGE3 GMEB2 CDC42EP2 DUSP5 SELENON FOXRED2 XPOT ATP6V0B DDX21 MEIS3 PHETA1 PSMC5 RBIS NOC4L SLC29A3 WDR81 CPS1 CDIPT RPS17 ZNHIT6 MARCKSL1 SKP1 DDR1 THOC7 FLCN ALG3 GGCT CDKN2C EIF3H FOXM1 PLXND1 OSBP2 UPF1 SYCP2 TGFBI TSKU GALK2 MTG2 STRAP PDCD5 TPM4 ATP6AP1 SKIL TBCA HMGB1 ELOVL1 TAF7 TRMT6 EIF1 EPHB4 DDX1 SEM1 KIF26A PARP2 FERMT1 DNAJA1 AIFM1 BAG6 MXD3 NDUFB6 FADS3 ANKRD36 AGPAT3 PSMB7 PNMA2 TXLNG STARD3 TSEN54 UTP15 ECE2 LARP4 RAP1GAP HM13 ERBB2 NAA20 ATG3 RIT1 LRP4 SEC11C RPL27A PPIG NOL7 SRSF11 MRPL32 DENND4B RTN4RL2 LRRFIP2 EDF1 FOSL1 RAB7A F8A2 CCDC28A DDX10 PIEZO2 NAA50 CTTN PLCD3 CACNA1H SMC2 CORO1C RPL3 MRPS2 TATDN1 HNRNPR TBC1D2B ZC3H3 B3GAT3 ZMAT2 LRFN1 HSDL2 CCDC71L ST3GAL2 TARDBP ANP32B VTN MT1X TMEM132A WDR75 PHLDB2 CCDC92 TMOD3 MT1A PPIL4 GNL2 PUM3 SLC9A7 RPL23 SMC4 MAP3K10 CDCA3 VAV3 NCLN STRA6 RPL4 PTPN12 NOLC1 CEP290 NPL PFKL TOMM7 GAR1 ITGB1 ALDH7A1 TPM1 SWAP70 CDH1 TENM3 TTC38 UBASH3B MAP3K6 MBP MROH6 TPT1 SLC29A4 PTPN11 SLC9A1 UBB TRPM4 RAD50 PPA1 PYCR3 PPP1R21 S100A4 CIRSR MRM1 STX4 ECT2 PPP1R12A CHMP4A SBDS YIF1B ARHGEF28 HSF1 SRRM2 C19orf47 HAT1 CYBA NPRL3 LARP7 PLBD2 UBL4A S100A10 CDC42SE1 EPS8L2 AP1B1 C1QTNF6 EHMT2 RUSF1 SLC22A5 HNF4A RPUSD3 PSMA4 ARHGAP35 BAIAP2 TUBB3 ITPK1 TMEM129 SUCLG2 ADCY3 GRAMD1B SRP54 ZNF622 VASH1 TEX264 EIF2S1 RPS4X ZNF302 DBI SHKBP1 OXA1L RND3 RBM14 CCDC112 NACA2 IER5L SMPD1 PCSK1N EZR TIMM17B FZD7 C11orf24 RBM39 INTS5 CLK1 ALX4 WDR76 LTBP3 SPIDR APLP1 KRT86 LYRM2 AGTRAP MIIP CLDN1 RPL41 PSMA2 EBAG9 NOP16 SPRYD7 B9D2 MT2A BLVRA APIP PYGO2 EIF2S2 FAM20C SKI VEZT PTGES2 ACSL4 HOXB6 ERI1 PLOD2 SCAMP2 AHSA1 CEBPZ ADAT3 SRXN1 MRPS34 SUPT5H CCDC142 COA5 NR2F2 SLC35C1 TRIM47 YES1 TSC22D4 ADCK2 ELFN2 LMCD1 GNAI2 SUB1 NAP1L1 TRAF7 PSMC2 SLC4A2 TLN1 TEDC1 ASB13 TNPO2 SBF1 HGD SVIL ARHGAP18 ADCY6 ERCC2 NASP PPP1R9B MCRIP2 TTLL12 NDUFA13 SH3KBP1 KCTD2 SZT2 MT1G TES SEMA6B PTPRU GRWD1 ZNRF2 ZNF22 PGGHG KCNK3 PSMC6 C6orf89 NOC3L SCAMP4 CSNK1G2 PUF60 SLC52A2 SLC12A7 MSANTD3 MIS18A CEP63 RNF213 NDOR1 XAGE1A RPL37A PHLDA3 RPL35A CDR2L SSBP1 DHX37 PHLDB3 NDUFA1 GPBP1 RPL38 DBF4B IRF1 ZBTB7B E2F1 SMS PLD3 FEZ2 SMN2 DAG1 FYTTD1 D2HGDH NR1H2 CST3 AZI2 FKBP10 TBKBP1 CLPTM1 MCRIP1 MAML1 CELSR2 GPATCH4 TAX1BP1 CHMP2A RBM17 TCIRG1 FYB1 TBC1D10B PPP6R1 OTUB1 TCEAL8 H2AX NCOR2 MYL12A PPP1R15A BCR CTSD RPL5 MBD6 RAB1A GRHL1 UCKL1 SLC35B2 SUV39H1 RSRC2 ARPC3 ARHGAP5 GPAA1 ADIPOR2 PRKACA TRABD PAQR4 SGSM3 MED25 UCHL5 SMC6 SULT2B1 CNN2 CDC25B MRPS23 MUC5B MOSPD3 SERINC1 RAD51AP1 ZER1 TRNT1 TMEM115 HSPG2 DOCK5 IGFBP4 LBH ZBTB21 FASTK TOM1L2 ALDOA INHBB NOAZFP KCTD17 NUMBL SLC38A1 PPP2CB TNS2 PIP4P2 PACS2 APRT NUMA1 NUDT8 COX8A MEN1 MAN2C1 ZNF580 ANKRD9 PTMA VASN NOP56 TESC RHBDD2 HSPA6 MORF4L2 HSPD1 METRN EEF1A2 CRTC3 CDK2AP2 PIF1 SSX2IP RSL1D1 TDP2 TPM2 COX6C TMUB1 EPOP ESYT1 ENTREP3 RPS11 CMAS ZNF358 CYP2S1 HR PSMD7 RPL36AL CARD10 NHSL3 PPP1R16A HDGFL3 HCFC1R1 SMO VPS18 RBM28 CAMTA2 VARS1 NUCLEOLIN NEURL4 MOGS SF3B4 TK1 ATG4D ARAP1 SLC2A8 ZNRF3 SNRPE CCT5 MID1 SYDE1 CORO2A PGLS GPX3 DVL1 PFDN5 RPL37 GLOD4 PIN4 LEO1 MFSD12 NGRN NSRP1 FRG1 DNAJB6 NDUFAF2 RSL24D1 SLC7A5 ZNF296 ACTR2 PDHX HSPH1 ANKRD52 ANKRD13B BCL3 MAPK6 RPL23A ORAI1 ESPL1 AKAP12 GAMT ROCK1 TMEM184B RNF43 NCOA5 NFYB URI1 CCT8 ADRM1 OSGIN1 SMC3 STK33 PKDCC RPS24 SET PDK4 PDHB MAPKAPK3 FLAD1 EIF4A2 RALY RPUSD1 CRYZ MCOLN1 FXR1 TOGARAM1 ATG4B SH2D5 TPRKB PC LYAR SMARCD2 ARHGDIA UBXN1 ATP6V1G1 ARHGAP33 ZMYM3 MIB2 YBX1 ABCC3 CAPN12 HERC4 FBXW5 MRFAP1L1 PEX6 ST6GALNAC4 ANKRD1 SLC35F6 ADAMTS10 POLR2K RWDD1 STK11IP FKBP8 CDC42EP1 TTLL4 CTDNEP1 JAG2 ABL2 SLU7 MRI1 DYNC1LI1 ASPH SCARB1 KIF18B MYPOP SRP14 LIMS1 HMGN3 SRSF3 TBC1D15 SLC33A2 ACTR3 PUSL1 ETFB FBXL6 ATN1 AGPAT1 GPRIN2 TYSND1 SLC23A1 FNDC3B C11orf58 NARS1 GPC1 ACTR6 ZSWIM9 AK6 MON1B RAB3D CLSTN1 MITD1 DNAJC8 CELSR1 GCC2 FAM3C CPNE8 FBXL15 SNAPC2 NSMF KRT81 SIX5 RAB1B RNF44 TTC7A SLC2A6 CBX2 HNRNPA1L2 FGFR3 PSMD12 HYAL2 SNRPG FURIN TAOK2 RAB11A DMWD STRN3 ZFTRAF1 RABL6 PSKH1 ADAM15 SIGMAR1 CNNM3 CCDC85C ETFA TTYH3 MLLT6 DEK NDUFS5 LRRC14 TMEM179B CHCHD3 ARL1 RANBP3 MGLL FAM53C ANXA3 RAB13 SMURF2 RTKN ALDH16A1 ARPP19 PAWR SNRNP200 SAP18 USH1C FRMD6 GTF2A2 CD320 ARFGAP1 FAM177A1 DOK4 ATP5F1D CIAO3 ZNF326 PHF14 PKD1 ACSL3 TOM1L1 DMBX1 NOP58 KMT2D RPF2 PCLAF NDUFS4 BAMBI VCL NAA15 MYRF RASAL2 DSTN ADISSP MOK ECE1 LZTS2 ARL2 ATP13A1 GFPT1 TNKS2 INPPL1 IFT27 RAI14 PRR11 PRPF38B CRAT SP9 DLD SPNS1 TPD52 CD151 KCTD1 LRCH4 GLRX2 PEG10 P3H4 PLXNB1 GGT1 PSMC1 SGSH IFI27L2 FDXR ATP5IF1 BTF3 SMNDC1 BZW1 U2AF1 MTHFD2 PNPLA6 PTOV1 TKT H1-10 CHTF8 TGFB1 UBE2H ZNF512 MPDU1 RPS27A PLCB4 AGRN UBA1 SOCS2 MRPL33 DDX51 TCP1 MRPL18 BNIP2 ARSA MT1F MRPL4 GEMIN7 PLEC NOTCH3 PHLDA1 DCAF13 CEBPG ATF4 ARPC2 SLC39A13 MCL1 LMF1 CASTOR2 CHD1 SUMO1 NEMF SLC39A1 USP8 SNRPD1 MPHOSPH6 SCYL1 CCNA2 FSCN1 G6PD PTPRD LAP3 NUDT18 UACA MCTP1 GPAT3 HNRNPA2B1 ITPRID2 IKBIP FADS2 PLK2 LUC7L TFPI2 PTBP1 DNAJC21 HSPA9 SCAP MICU2 MEGF8 MAN1B1 MYEF2 THOP1 YDJC PFKFB3 PLD2 SLC25A23 FARSA CEBPA ZC3H11A IFT74 GNL3 LTBR GAL3ST1 ADGRG1 CPSF1 TP53I11 FBN2 AKT1 PFDN4 TOMM5 UBE2V2 KMT2B NTN4 FAM89B NAV3 ZFAND2A ZNF414 NME4 DOLPP1 MOCS2 NUAK2 SERINC2 DOCK6 TIMM8B PPIL3 TCTA NACC2 RNF5 TSC2 SEZ6L2 TM4SF1 RAD18 MGAT4B FGFR4 CNBP CDT1 ZCCHC9 ISOC2 CPNE2 NUBP2 SRSF10 GANAB RSRC1 MYOF EBNA1BP2 SLC1A5 MRPL13 VPS29 PRPF40A SLC20A1 FN1 REEP4 TIGD5 STIP1 BMAL2 MGAT5B TRPC4AP HPS6 SUPT16H C1orf159 POLR1A VCAN ATF5 FLYWCH1 KSR1 ATP5ME DCTPP1 ABI2 AP5B1 TMEM184A KIFC2 ACAT1 FGD1 ADRA1D KRT83 DNASE2 PNPLA2 GALNT13 FAM110A PRSS23 CCNF TBC1D24 GPRC5C MAZ ZBTB4 DNPEP NAGLU INO80E ARHGAP17 C1QL1 CDK16 RAB11FIP5 HGS PHAX HSD3B7 CYP4F11 UNC93B1 IGFBP3 CTXN1 PCNX3 SCAF1 C9orf85 ZC3H15 PRELID3B NRARP BIRC7 LRRC41 KDM3A RPS20 POLK GLRX FNDC3A TIPARP PMS1 UBALD2 SF1 GRN NAB1 SORBS3 GARS1 CRY1 JMJD8 ABCC1 GPS1 GPRC5A PRXL2B WDR83OS DCTN6 HGH1 MAP1LC3B CYP24A1 NCEH1 DKC1 BMP1 KIF5B LLGL2 CKAP4 CCDC88A NIP7 DDX42 CHERP DDX5 CCNH HNRNPC SSB B4GAT1 TRIM5 FKBP4 ADGRE5 STAG2 PPP1CB NR2F6 YWHAE DPM1 ZNG1C KHSRP RRN3 RHOB UBA2 RPS7 ZNG1B SPHK2 ARID5A IRF3 CLDND1 EPRS1 C19orf25 HES6 ZDHHC12 GAA NBEAL2 ZNF213 DDX49 PTRH2 EXOSC7 ABCB8 SVEP1 SLC10A3 LMO7 WDR18 HSBP1 TAFAZZIN DDX3Y PTPN23 CYBC1 RHOBTB1 TMEM80 EIF4EBP2 COQ4 SLC25A11 CETN3 B2M HNRNPD FKBP3 CRIPT NECTIN1 NSA2 PLCXD1 PRP4K SLC35A2 MXI1 MND1 GNAI1 ALYREF LLPH IRF2BP1 SYTL2 UHRF2 CACYBP SLC67A1 ZDHHC5 SDC1 CPTP CDCP1 RUFY1 MRPL55 NACC1 ZNF451 AP2A1 CHMP1A ATG2A CLEC2D MLF1 UTP3 DAP3 FOXP4 LSM3 KLF13 RPS8 TNS3 SPIRE1 TXNDC17 MYO15B PMAIP1 FAM107B PER1 WDR43 FOXC1 THRA POR STK39 S1PR3 ZC3H4 EMC10 NAPRT DAGLA DOK7 PLXNB2 TLCD3A SLC43A2 NPTXR AP3S1 DDX47 TMEM50B ZNF292 CCDC43 SAPCD2 UBE2B LAMTOR1 RBM42 WDR90 ANKRD12 ATL3 CARHSP1 ZNRD2 MYBL2 LOC102724428 SLC38A12 NUP214 SLC38A10 CD55 ATXN1L PMPCB LTBP4 SH2B1 CHMP4B ACAA2 BAAT METAP2 CEP170B VWA1 UBC BCKDHA DNM1 CASKIN2 MCM7 HNRNPF ZMIZ1 BBS1 TGFA FBRSL1 TNFRSF1A PRKD2 PRR22 MLLT1 TMEM219 TMSB10 SRM GNB2 GMPPA TOR4A SP100 FAU EIF3E RPL7 PGAM5 GDAP1 CLDN2 NEDD4 LDHB HAUS5 HCN2 LRRC37A3 MICOS10 ETS2 CTSL CD81 CCDC59 FZD2 CHMP1B TMEM222 CCNT1 BRIX1 SLC7A2 UQCRB MPHOSPH10 APEX2 ARHGEF39 RAB2A GALNT7 TMEM250 BBLN SLC25A10 CD63 ZNF687 HNRNPU YIF1A YTHDC1 TRIM2 SYF2 NUDCD1 E2F2 ERF AKT2 MARVELD1 EID1 ROCK2 PPP1R37 EVPL HSPA4L CHORDC1 F2RL1 SBNO1 CNTNAP1 KIF2C HSPE1 ERLEC1 SLC5A6 ARAF ATP2B1 COL18A1 SRP72 PCIF1 ZNF598 PSMD14 EGFL7 UTP18 RPL14 PRR12 PLEKHH3 ZFP36 SAMD11 DOT1L ENAH CBX3 KLF16 SPATS2L RPL6 PAIP2 TMEM223 TRIM11 NHERF1 RGS3 UTP11 MRPL49 HSPA4 MAP2K2 HNRNPH3 VEGFB ZFP36L2 CCT2 ARHGAP1 CSK STC1 RPL7A MYBBP1A PTPA TSNAX RPL19 CAD H2AZ2 BBIP1 DDIT3 ZDHHC24 SMIM15 PIP5K1C TEDC2 SHISA5 PRKAR1A MEF2A SYNCRIP TPM3 RNH1 TMBIM1 GIT1 UQCRH BAG1 MTIF2 SPAG9 STRN4 PPP2R1A NDUFA5 RRP9 RGP1 ENY2 CD24 RBM8A PGAP3 SLC45A4 BPHL SLC23A2 SEC16A CYRIB FCHO1 CFD CWC15 HSP90AA1 ZFYVE27 FMNL2 CENPB RHBDF2 STC2 TMA16 SRRM3 NPTX1 EIF3A EEIG1 NME1 SRSF7 CTDSPL2 SPRYD3 ERRFI1 MC1R RIMS3 BRAT1 GBF1 SNAPC1 CEACAM19 POLR3G DMTN GPR39 FASN SLC25A39 CAPN15 FAM222A COL4A2 TCEAL9 IMPDH1 PRDX4 RARB PLXNA1 SFXN5 IRAK1 KDELR1 PNPLA8 SUSD5 RRP15 MTSS2 RNF20 FEM1A PCDH9 BICRA ZNF581 RPS23 STX8 GJA1 NDUFB2 PET100 ATP13A2 LRP3 RNF145 EIF3J NAPA SELENBP1 MELTF RASEF TUBGCP2 TST BUB3 MARCHF4 GRIN2D GOLGA4 PIM3 ZNF219 LSM8 SNRPF XRCC4 BAHD1 MGRN1 ZRANB2 CD59 RPAP1 LIMK1 INF2 NIBAN2 STAMBPL1 NFKB2 KEAP1 GAS2L1 PSMB1 MSRB1 PRMT2IP DHCR7 RPS4Y1 LIPE MATR3 SIVA1 NDUFS6 ZNF865 DGCR2 FSTL3 SNRPB LRP10 SLC35A4 SCRIB CTDSP1 RPAIN SGCE ETV5 ERH SLC37A4 ITGA6 FPGS TAF1D PFDN2 PLEKHB2 HS6ST1 TLE5 RPL24 AP2A2 FBXW9 DEMA1 USP48 RAB18 SCAND1 CENPE TMEM259 NEURL1B CNTRL PPID HDAC2 NRM ZDHHC3 HNRNPH1 PCSK9 PPARGC1A SSH3 CNKSR3 YWHAZ FASTKD4 PIEZO1 MNS1 MYL6 CCDC124 GGA1 RPL26 PTPN14 CDKN1A MAFF PARK7 TNFRSF10B NGLY1 IWS1 TUT7 HMGB2 RPL32 CLUH PSMA3 ALDH3B1 OGFRL1 MRFAP1 TM4SF20 SEC61G PKMYT1 PHYH SGTA HNRNPM NPY4R GPX2 ZBTB11 SYNGR2 HNF1A GLIS2 ELMO1 TRMT61A MMP15 FAAP20 MED24 SPPL2B INSIG1 NINJ1 ZMYND11 SDE2 MRTFA SMARCB1 ZNF33A TMEM37 AZIN1 PLPPR2 ST3GAL5 RB1CC1 RNF26 PA2G4 RXRA MT1B H1-0 MPST MAF1 UQCRHL SH3PXD2B CARM1 PELI3 LRFN3 BCAR1 CIC ST13 PITPNM2 LDHA CNOT12 POLRMT RAVER1 TMEM127 EIF1AY INTS1 SLC30A2 SUGT1 GEMIN4 TRIB3 SEMA3C ACADM SOD1 SMPD4 DHX30 MAP1S NPM1 PRRC2B HNRNPA1 FTL USP53 ARHGAP29 CYB561A3 SLC61A1 ZNHIT2 TBC1D16 NECTIN2 MTUS1 MYL12B RAN SEPHS2 SCP2 SCOC PLOD3 DNAJC2 LMF2 PHF19 GPCPD1 MBOAT7 CD276 SLC30A1 METTL5 CCDC107 HNRNPAB CRNKL1 RPS27L SAMD4B OSBPL1A NDUFS8 PAK4 POLE GPI CPLX2 PIM2 EPB41L1 MGAT1 PDAP1 SLC25A22 NOL6 DNM2 ELK3 FOXA2 BCAP29 RPL31 RHOV HJURP DTX2 EPN1 CHMP5 RPP25 CAP2 CLIP1 MIDN CSGALNACT2 EPHX1 SUMO2 RNF167

Column: 41540_2025_561_MOESM2_ESM.xlsx-DEG_AgNPs_24h-Symbol_24_h
Genes (918): EFNA1 NAA60 PAWR TAX1BP1 MDM2 KIFC2 FNIP1 H1-0 ITPRID2 MCM5 CKAP2L DHCR7 CENPH CHUK ZNF687 AOX1 ELMO1 ZFHX3 TMTC3 SNRPA NEK4 UCP2 GNE AZIN1 SETX CLASP2 SLC25A23 RND1 ACAP2 SPSB2 CTSA OSBP2 SETD7 DARS2 MEIOB FGG SLC22A3 CDKN3 MTMR9 PHF19 PLEKHN1 DUSP5 KRT7 RACGAP1 RPS6KA4 KLHL7 DEXI PRKCE AHNAK2 LRRC40 MT2A E2F1 CYP2S1 PKN3 ACD SLC39A9 TBC1D9 MYRF RND3 TRIM37 MLXIPL CREB3L2 CTSL TSNAX BAZ1A TIMM13 CLCC1 ASAP2 CIT COQ9 DKK1 IGFBP4 RHOT2 MAP3K20 ZNF22 CEP120 ESCO2 MAP1B TYMS EFR3A SELENOI MRPL11 KIF1B LIAT1 GPX4 SYBU DEPDC1B TTC38 HINT2 PSMB6 KAT6A MT1B GNB2 GSN FBL ZFAND2B NR1D2 ANKRD1 RNF145 FOXM1 SELENOH TMSB4X ZXDB HR DPYSL4 UBXN4 GMFB SELENOT UNC13D NIPSNAP1 C1QTNF6 RB1CC1 U2AF2 SPPL2B ZNRD2 INF2 MEIOC VAC14 MTMR11 REEP4 BPTF AKR1C2 NDOR1 EMC9 MRPL41 CA8 MIB1 ALDH2 ALDH4A1 OIP5 HJURP GTSE1 POLM OSBPL8 CFH IMPDH1 BAZ1B ANXA13 GABRE LNPK PIF1 KLHL17 ZDHHC12 DAPK1 SPAG9 HSPH1 ANKRD11 EDEM3 KDM5A C12orf75 RRP15 HACL2 GRB7 CD24 JAG2 POR MSH3 TFRC ALDOA DOCK10 CDCP1 FANCG BMP1 DCTPP1 F2RL2 ZNF469 OPA1 ULK3 B4GALT4 AURKB UNC93B1 ANKRD36C AGR2 HMOX1 PSMD8 FAM110A CDCA2 NMD3 MT-CO2 CCNB2 CTSZ RAD1 HLA-DMB SLC23A1 CAMSAP2 MT1G FUS TIPARP TAOK3 ATAD5 CLMP EPRS1 SLC7A7 RUSC1 CHTF18 LRP12 TMEM150A TKT G6PD IGFBP2 ITGA2 METTL26 ITPK1 HAUS6 MINK1 SUN2 FANCI SRM ARL6IP1 CDCA8 C2orf72 NUBP2 DPAGT1 CFL1 TNKS FASN KIF3A KRT8 FTL SLC49A4 LIMS1 SMTN GFPT2 RAD51AP1 SAMD11 RGPD5 KIF23 PPP2R1A CDC20 AHR MT-CYB SBNO1 SORBS3 SIGMAR1 ZFAND2A NUMA1 RASAL2 ATP6V0E2 FBXL15 DCUN1D3 PTGES2 HBS1L ANXA1 CUEDC1 UBR3 IFIH1 GNL3 ERBB2 TRIM33 SHANK2 FAM20B MYO15B PSAT1 TRPA1 ANAPC2 MRPL23 OPLAH SLCO2B1 CYP51A1 MGST3 NUDT19 GPX3 ZNF331 LSM4 ATP5MK CASTOR1 AURKA FGFR3 SIPA1L2 NSMF GBA1 CENPA SYNGR2 EIF1AY UBALD2 MAPK3 RIF1 ZFP36L2 SLC37A4 ATF4 NDUFAF3 PTMS CYP4F12 RHPN1 TRAF4 PLEKHA7 CTBS MT1F SLC38A2 EGFL7 GPX1 MTHFD2 PRR14 DLGAP5 CLPTM1 GOLGA4 TUSC1 ALDH3A1 WWC2 KIF18B SULT2B1 MT-CO1 REX1BD CA9 NR2F1 MYORG TLE5 DCAF16 APOL6 AGPAT2 CCNE1 CEACAM6 MT1A IGFBP3 AGRN GPCPD1 MPC2 SERINC3 PTAR1 MGAT5 IDH3G EPN1 ACOT1 PIH1D1 SLC25A24 CDH1 ASIC3 DSTYK OGFRL1 TULP4 SEMA3C GOLGA3 SELENOW CYB5R3 DCTN4 SPSB3 SBDS IQGAP3 BBC3 PTPN14 CCNT1 BMAL2 GOLM2 FADS2 ADNP2 CPLX2 PRELID1 RNASE4 ADAMTS10 SLC67A1 PIMREG MCM2 CDC25B MSANTD3 ERBB3 NAXE AFF4 CKAP5 FGA SCN1B DYNC1H1 POLK OSBPL1A CCP110 SPAG5 SFRP1 GINS2 ARFGAP1 GPR107 VEGFB GAMT ASNS TMEM37 KTN1 B4GALT7 UBE2S CYP1B1 DDX17 FOXP4 GLRX STK24 EXOC6B DDR1 SLC38A1 HNF1A GFPT1 UBE2H ATP6V0C CTDSP1 INSL4 RBBP9 TOMM22 ZNF518B CMTR2 ETV5 AFG2A SH3RF2 INCENP PDE3A TGOLN2 RHOC PALM NUDT18 DDX6 DMXL1 NEK2 AOPEP NEMP1 HLTF PKDCC ELL2 PSRC1 TTC7A ZBTB11 TNRC6B ATF7IP NAA15 PREPL FGFR4 SELENOO MAP3K6 NAV3 EPS8L3 DNAJC30 ATP6V0A2 HIP1R KIF16B MARCHF4 LMNB2 TUT7 TM4SF20 SLC29A4 USH1C ZC3H12C HILPDA TMEM184A GALNT13 PHLDA1 S100A11 ADPRS ADRM1 SNRPB EPS8L2 MARCKSL1 EAF1 LMCD1 BORA CDK1 DST RBMS1 SLC20A1 SLC25A1 KATNAL1 COMTD1 MT-ND1 UBR7 RAB15 KLHL11 UBXN11 SAPCD2 GAL3ST1 UBE2C NDUFS7 SLF2 SPRYD7 MYO5A SNRNP48 SREBF1 TROAP CEP290 FKBP2 E2F5 LMNTD2 FAM216A MRPL38 PPP1R15B POGLUT3 TUBA1C FZR1 PDK2 NDE1 UBA52 PLXNB2 TMCO6 ATL3 NDUFA3 GNAI1 RAB3B GPSM2 MTR CP COMMD7 ELF3 SNRNP70 NXPH4 BOK B4GALT6 ATP6V1A IER5L DTX4 KIFC1 NUSAP1 GRPEL2 BLOC1S6 BCAS1 UPK3B TAF10 SBF2 PDCL FBXO44 RNF43 MKI67 CNBP GTPBP2 PLEKHB2 EDEM1 ADM5 ASL ZNF692 RP2 UHMK1 TMEM141 KRT18 SNX30 SLC26A2 SUCO B4GALT1 SNTB2 CCNB1 HMGB2 RIPOR1 MACF1 CGN ATAD1 ZFP91 BAMBI DENND4B DCAF13 BAX METRN KPNA2 ERI1 BIRC6 GPRIN2 CHD9 AKR1B15 SNAPIN ADAT1 CENPF RCC1 PAQR5 NXN MT-ATP8 MICU2 MYO9A ATG101 SNAI1 CDKN2C HEXIM1 UQCR11 TAF1C NCAPD2 BLM STC2 XDH GSTP1 NHERF1 DNM1 CCDC85C SUSD2 NEB MED13 VRK1 SLC30A1 TPI1 CDC42BPA TPX2 PHACTR2 CENPK SRD5A1 OSTM1 SYNE1 TMED7 WDR83OS ARPP19 HNRNPL MT1X FGB DCTN3 CLDN15 PFKFB3 GLRX5 PXMP2 KIF20A PKP3 SMURF1 RAB24 AEBP2 NBPF1 SEMA4G LSM7 NTS ID3 POLR2L PAK4 DBN1 C1orf35 KCTD17 GTF2A1 GRK6 POLR2E GPX2 MRTFA C18orf54 EDN1 ANTXR1 TAOK1 COL1A1 STOML2 TICRR VTN PLAA XPNPEP3 SLC35B2 PDGFRL ARRB2 HAPSTR1 CD151 LPP SHARPIN RNF44 WDR90 KLHL20 LMF2 GCLM DECR2 DTYMK ERLIN1 UBASH3B GJC1 CCDC77 HTRA3 MXD3 CBX5 TNPO1 TK1 GREM1 AP1M2 GIGYF1 RHNO1 PIN1 STK39 FNDC3A INPP5F BSG TOP2A PPFIBP1 HELZ UTP23 IDUA SKIC3 TSPYL1 SPC25 PPP1R37 KNSTRN MGA VANGL1 PDK4 INTS1 NT5DC3 LCLAT1 COL18A1 PLD2 APBB1 METTL16 UBE2T TTC5 GLCE DCXR FGFR1 SP2 RNF26 MOB2 H2BC12 GNG5 TADA3 TRIP10 DBNDD1 ZNF473 GET3 ATXN3 DGKQ TEPSIN C1QL1 GGT1 VKORC1L1 TFPI TGFA IFRD1 DDX3Y POLH INPPL1 S100A10 TGFBI NOL9 HCFC1R1 CDCA3 CKAP2 SH2B1 SPCS3 MIPEP DPP3 SEC23B RASSF7 CCDC88A UNC13A GRAMD1A MCFD2 ST6GALNAC6 CCNF PDZD4 IMMP1L HDAC11 FOXK1 GAS2L1 HPS5 VMA21 PIK3CA ELK4 EPHX1 IRF3 TMEM245 RAI14 DOCK4 AKR1C1 SLC29A2 SCARB1 SLC75A1 JPT1 FBXO30 TLK1 SLC7A11 ZFPL1 GAS2L3 RRAS MRPL28 MLLT11 DHRS3 TRIM23 SP1 FKBP14 OTUB1 DDIAS MTDH TIPE1 RTN4RL2 RAD18 TMEM209 BCL3 RHOBTB1 PHLDA3 GIP SLC35G2 DESI2 N4BP2 PTBP1 LY6E ERF BORCS7 BDP1 SVIL COPS6 ADISSP CD55 MT-CO3 TCIRG1 PRR11 SLC6A6 HOMER3 IDH3B EEA1 KIF2C ABL2 THSD4 OTUD5 SELENON DSCC1 NEURL1B TANC2 PCNX1 MCM7 LAMTOR1 XBP1 CDC42EP1 AGTPBP1 CYC1 ITGAV TFAP2A CEP170 CORO2A RPS15 RFXANK CXCL5 BRCA1 RGS3 NRCAM GLP2R STAMBPL1 THOC6 XPOT NME4 SSX2IP ESPL1 TMEM33 DOK4 ZMYM2 PELP1 AP1B1 H2AX KRTCAP2 FN1 ZC3HAV1L DNAJB9 GPS2 CXCL8 CALU PGGHG ZBTB1 LRFN1 CAPN7 LARP4 LRRC8B CDC25C SACK1D DPYSL5 AXL ERBIN TRAPPC6A SLPI TOMM40 PIKFYVE POLD2 SRSF9 FANCM FASTK TES PHIP NUP58 PLK1 PDLIM2 RRM2 FYB1 ATM PTTG1 ARL4C SCOC SSH3 TAGLN2 TOR1AIP2 TNKS2 PLXNB1 MAP3K2 BMP6 TENM3 MAMDC4 POLD4 EMC10 TCF20 STEAP2 CA11 KRT81 HSPB1 HGD GOSR1 SLC23A2 ARID5B ANGPTL4 COMMD4 MOB1A NRGN ESRRA TUBB4B CPNE7 PBRM1 NT5DC2 SRGN DCBLD1 NDRG2 ZNF513 DNM2 CCDC88B TMT1B AMH FOXA2 EDARADD SNAPC1 MDM4 HIPK2 UBAP2L ID1 CCNA2 CDK5RAP3 E2F8 TBC1D15 MICOS13 RHOV RBP4 HEATR5B GNL3L TRNP1 PARP14 SLC39A10 SPACA6 IDI1 ATP5F1D RAB11B KIF22 ARHGEF39

Column: 41540_2025_561_MOESM4_ESM.xlsx-Hub_AgNPs_6h-Unnamed_3
Genes (372): HSPD1 E2F1 FN1 RND3 SUPT5H SNAPC2 CETN3 SLC16A3 SNAPC1 RPS4Y1 HSP90AB1 ATP6V0C BSG POLR2K RPL5 ATP5PD NASP RPL21 PSMB1 BCAR1 HMGB1 POLRMT EBNA1BP2 NACA RPL35 RPL14 MPHOSPH10 SMARCB1 LAGE3 NOC4L SMARCD2 NDUFB2 RPL31 SGTA ARPC2 DVL1 UTP6 TRMT61A RPL7 BBIP1 PSMD14 PHF5A DCAF13 RPL6 MAP1LC3B PSMA4 SKP1 SNRPB2 POLR1A PPP2CB DKC1 SNRPE LSM5 VTN NDUFA13 ADGRE5 LEO1 NOP56 EIF3A HNRNPA2B1 CCT2 SRP72 WDR43 ZMAT2 TCP1 ERCC2 RPL32 SRRM2 ETFA SREBF2 MICOS10 TOMM7 MED24 RPS27L ACTR6 SEPTIN7 ATP6V0B SNRPB PPP2R1A SORBS3 WDR18 FAU SARNP LRP4 RPL11 AP1B1 NFKB2 RPL24 EMC10 PIP5K1C HSPA9 FAAP20 RPL37 PRR5 SEC24C NHERF1 PPP1R12A DDX3Y PSMD12 RAB11A RPL3 RPS20 CCNF CDT1 HSP90AA1 RPS8 SF3B4 CD55 H3-3B TRMT6 GAR1 SUGT1 CCT8 RPS23 PA2G4 PSMC2 HSPA4 RPS24 RSL24D1 CWC15 AZI2 PFDN5 CCT5 NOTCH3 RPF2 RBM8A EIF3E STRN3 SUMO1 GALK1 SRCAP BCKDHA RAD18 YARS1 RPL35A G6PD MLLT1 RPS27A OPTN NAA15 RPL19 HSPG2 AP1M1 KLC1 TOMM40 RAN SRC BECN1 STRN4 EIF2S1 NOL6 MED29 EZR MLST8 PRKAR1A ASF1B RB1CC1 RPLP2 RRP9 SEPTIN9 NLRX1 ITGA6 TOMM5 MRPL32 KIF5B DAP3 FLCN PPARGC1A ACTR3 RPS12 UBE2B TBK1 SNRPD1 TAF1D RPL38 UTP18 RRN3 BBS1 CCNH CBX3 CHMP2A FAAP100 ELOC PSMA3 UTP3 UTP15 FBXW9 CACYBP ESRRA UBL4A ERF MPHOSPH6 PFDN2 PSMC6 BAG1 SMARCD1 ETFB ACTR2 TPRKB ITGB1 ERBB2 PDHA1 RPS11 CCT6A POLR2A ATP6V1D PPID EHMT2 PPP1R15A STX8 VPS29 ROCK1 RPS4X TFAM HSPE1 UBC SNRPF UBA2 LSM8 RPS17 DAG1 TBKBP1 EXOSC7 FKBP4 ATP6AP1 MCM7 SDC1 PFDN4 EIF2S2 CHMP1A NDUFA1 RPL4 ERBIN ATP6V1G1 CRNKL1 MRPL4 PMAIP1 ATG4B JAG2 EPRS1 EIF3J RPL7A INTS5 PSMC1 RPL27A MAGOH INTS1 BRIX1 AKT1 EMC2 DKK1 MAVS ATP5F1D LSM3 AGRN STX7 BCL3 UCHL5 UQCRB RPL30 NUP214 VPS26B RPL39 SNRNP200 UBE2V2 NDUFB6 RPS2 SMC4 BMS1 CHMP4A SCAP CDC5L TAF1A SRP54 RPS7 SMC2 NDUFA5 ERBB3 SEC16A MCL1 MRPS2 LTV1 PSMC5 ADRM1 PSMD7 TAF7 SYF2 UBA1 NOP58 NAA50 STAG2 EIF3H INSIG1 ARPC3 NUCLEOLIN UQCRH SNRPG SCAF1 TLN1 RPL37A RAB11FIP5 WDR75 DDX3X IFT74 CCNT1 SOCS2 BAG6 RPL22 SYNCRIP GEMIN7 NDUFS8 PDHB DLD RPS6 STRAP MRPL13 PSMB7 UPF3B CCNA2 TAF6 RPL23A PSMA2 MRPS23 UPF1 PDHX GPI ATP5ME NDUFS6 PPP1CB STIP1 GNL2 FNIP1 NDUFS5 EIF1AY UTP14A UTP11 CHCHD3 FBXL15 NPM1 AHSA1 SMC3 LRP5 MRPS12 ENY2 IRF3 ALYREF GALT RPL34 NDUFS4 PRPF8 IFT27 RAB11FIP3 SLU7 NSA2 NELFB VCL PRKACA NUP107 RPL26 NIP7 RPL23 HNRNPC SRP14 CDKN1A XPOT MRPL33 NDUFA12 PELP1 BTF3 GTPBP4 RPL36AL HNRNPA1

Column: 41540_2025_561_MOESM4_ESM.xlsx-Hub_AgNPs_24h-symbol
Genes (113): FANCM MT-CO1 MDM4 KRT8 CENPK FN1 MT-CO2 RND1 SNRPA TAF10 MCM5 EAF1 PTTG1 CDC20 NUSAP1 POLR2E INCENP PIKFYVE RPS15 CDCA8 TADA3 CCNT1 GNB2 AURKA BRCA1 NDUFAF3 UBA52 NDUFS7 RACGAP1 ANAPC2 DSCC1 ELL2 SYNE1 PSMD8 DDX3Y RB1CC1 ESPL1 UBE2C UQCR11 MCM2 CCNB2 CENPH MRPL41 FGA FZR1 MT-CO3 INTS1 CHTF18 VTN MCM7 SNRNP70 FANCI LSM4 ATG101 AFF4 TOMM22 H2AX POLR2L BLOC1S6 PLK1 LSM7 TPX2 SNRPB ATP6V1A ATP6V0C POLD4 NEK2 BORCS7 GNG5 ERBIN CCNB1 NDUFA3 HEXIM1 SUN2 KIF2C CYC1 VAC14 FANCG ADRM1 MT-ND1 UBE2S PLXNB1 PPP2R1A TOP2A ERBB2 KIF23 HJURP GRB7 ITGAV BLM MDM2 ATP6V0A2 ATM CDK1 CENPA CCNA2 CDC25C AURKB FGG IDH3G TOMM40 IDH3B GINS2 EIF1AY MT-CYB MRPL23 SNAPIN POLD2 FGB E2F1 PSMB6 KRT18 ERBB3
